Paper: PMC10882912
Gene lists read by software from the paper's tables and supplementary files (Rummagene). Names were converted to human gene symbols, whatever the organism studied; row order is not kept.

Column: 12920_2024_Article_1826.nxml-Table_1-Proteins; 12920_2024_1826_MOESM2_ESM.xlsx-Table_S10-Unnamed_1
Genes (5): SWAP70, PCSK9, RELT, NCF1, AIDA

Column: 12920_2024_1826_MOESM2_ESM.xlsx-Table_S6-Unnamed_15
Genes (1705): PPIE, NPPB, STARD5, MSMB, TARS1, RNASET2, NCAN, PRKCA, BTN3A1, DVL2, PDGFD, GKN2, MGAT4C, AOC1, PTPRS, BRD2, GBP2, CSRP1, STX2, SPARC, IVD, ANGPT4, FCGR2B, LINGO1, GALNT16, VEGFC, IGDCC4, MTRF1L, PLOD3, PRDX1, TNFAIP8, IL1R2, IL18RAP, WFIKKN2, CTSH, BPIFB1, VNN2, OLFML3, CCM2, PCSK2, MFAP2, TRABD2A, SEMA4F, TNFRSF1A, GLCE, NECTIN2, KLK8, TF, MMP2, FAH, TXNDC5, BTD, SIGLEC9, TAC1, NEO1, PDXK, TMEM132D, GGA3, SRI, ROR2, OVCA2, FAS, DPP4, ACAN, LRP8, TFF2, COL9A1, SELPLG, PIANP, AKR1A1, EPHA2, G3BP2, CCL17, SHMT2, FHIT, RNASE2, SFRP4, GNMT, DSG2, SERPINB13, TNFAIP6, ACADM, MXRA8, RGMA, SMAD2, RET, ADH5, ADAM22, SPATA20, DNAJC10, NCR1, IGFLR1, VTN, ACP6, CTSC, MANSC4, NELL1, LRTM1, MPO, PCDH10, HAGH, PAFAH1B2, C9, AMY2B, CHI3L1, PGLYRP3, CCN5, NME4, ADAMTS13, ICAM4, FKBP1B, COLEC11, AMY1A, TMEFF1, IL18BP, MDGA2, BPI, APOC3, CAPN3, SELENOM, UCMA, DDX6, KIR2DL3, SPOCK2, FBLN5, NMRAL1, SERPINA11, GPT, BPNT2, NAPG, IL1R1, ASPN, CFHR2, MAPK12, JAM3, ZYX, LILRA5, SPOCK3, PLCG2, KLK15, ADGRE2, CCL23, DDOST, IGFBP3, VSIR, PIN1, RGS10, CXCL1, FMOD, MAPK3, LANCL2, FOLR2, SERPINA4, MAP1LC3A, BPIFA2, ANXA11, DUSP16, HDHD2, NCF1, TREML2, IL33R, AMBP, MATN3, CAB39, MFGE8, ATXN3, HSPH1, GMPR, ITGA5, HSPA1A, COL28A1, GSTT2B, SEPHS1, ACBD6, APOA5, ITPA, PATE4, CPB2, SPON2, RBM17, SERPINB5, DARS2, FSTL4, FCRL6, CNP, TAX1BP3, RAB6B, C3, NME2, UGT1A6, TPI1, CPA4, BCHE, PPA1, SPON1, TPST2, CXCL12, HEBP1, FAM177A1, MLN, EQTN, SMOC2, CBR1, DNPH1, CCL21, UNC5C, KLC1, CHGB, S100A9, SPINT3, PRDX3, RNASE4, AKR7A3, THBS1, PCSK9, UBE2I, EFNA4, MESD, CYB5A, P4HB, TXNDC15, CA13, ART4, TMEM106B, CACNA2D3, ABHD10, FERMT3, SCARA5, CBLN4, PF4, FCMR, GSK3A, ST8SIA6, TK1, CPNE1, COL15A1, RMDN1, GSTM1, DNAJA4, DSCAM, SIGLEC5, C1S, CTSZ, RANBP1, SNUPN, ABO, GLRX, C1QL4, PYY, MANBA, LYN, FGL2, LMAN2, NTN4, VEGFA, FUT3, ASPH, AMPD2, SERPIND1, MAP1LC3B, CD48, LEAP2, DNAJC17, IGFALS, CFHR4, BDNF, CFHR5, VWA2, SIGLEC14, RPIA, A1BG, HBEGF, CDHR5, AP1G2, CSF2RB, SPARCL1, TALDO1, CSK, MAPKAPK2, IDI1, IL12RB1, GLRX3, GSS, INHBB, KLB, C11orf68, MGP, REG3A, KIR2DL4, RRM1, CTSF, MYO6, ASF1A, UST, VAT1, PGP, OLFM1, BLVRA, PSAT1, NNMT, SLAMF6, NUDT9, C1QL1, MDH1, ARRB1, NOTCH3, NT5M, AGRN, CNN1, MANF, AKR1C4, ACAT1, CYB5D2, MAN2B2, DNAJC30, FGF23, SPINT1, CYB5R2, MMP19, APOL3, DLL1, AKR1D1, TAFA5, LECT2, SPINK4, CPB1, S100A7, KLK14, CCNH, CCL3, IRAG1, TREM1, CADM1, MCL1, CEMIP2, TMEM190, CDCP1, FYN, GHR, COL11A2, ERAP2, C1RL, PPIA, LY9, NT5C2, MAP2K1, PLAT, DLD, SLAMF7, ENTPD1, LIN7B, CST3, AARS1, KIAA1549L, CALCOCO2, LYPD3, XXYLT1, PCK1, TYRO3, RARRES1, GDF15, INSR, PIP, CBL, TEC, NETO1, DPT, SHMT1, CDON, TLR3, PLXND1, HAVCR2, FUT8, BCAN, CST1, PRTN3, KLRB1, XRCC4, CST2, SFRP1, SHBG, REG3G, KREMEN1, ERN1, SHANK3, STMN1, CFH, GRN, ASIP, SERPINB1, TGM2, SNX8, APRT, POFUT1, PLCG1, ADAMTSL2, CLIC4, PTPN7, IL36R, ANGPT1, IL17RA, NTM, PGM1, RIPK2, NAPA, CPN2, TCN1, SARS2, LILRA6, CD33, PTPRU, HMBS, NUDT12, STAT1, PDCD5, DLL4, REG4, FBP1, HPGDS, CD8A, YWHAB, WFDC2, LY86, FAM20B, NAP1L4, CXCL2, RARRES2, PROS1, MYORG, DECR1, CR1, APOA4, ALKBH3, SLAMF1, CD72, COL6A1, GSTZ1, EPHB1, KLK10, PGAM2, CP, MFAP4, HS6ST3, PLTP, TCEA1, TNFRSF11B, SCGB3A1, SAT2, QPCT, AS3MT, MIF, CPLX2, GPC6, ARHGEF25, AKT1, LAMC2, TNFRSF8, GAS6, AMY2A, TSTD1, MX1, STAT6, FUT5, BMPER, FCGR3B, PCYOX1, USP15, NMI, ACAT2, SYK, EMILIN3, TESC, LAYN, PNP, FGG, LAP3, PSTPIP1, TIMP2, INSL5, LOXL2, OAS1, PFKM, GCDH, UGDH, BTNL9, S100A14, B3GLCT, TFPI, TSG101, FAM234B, LILRB5, RFK, NT5C3B, APOM, QDPR, ACP5, TMPO, GRAMD1C, ULBP3, SERPINA10, NRP1, NPTX2, IL12B, PCDH9, CPM, CERT1, NEK7, DUT, VTA1, HRG, MUC16, TCN2, PRSS2, PIGR, FCRL1, CHST12, ST13, HOMER2, OMD, CFD, NPTX1, NT5C3A, ADSS1, CNTNAP2, GZMM, MET, ANTXR2, ESAM, HAVCR1, ECI1, HDAC2, RCAN1, LILRB3, NUCB1, PKM, FKBP4, SH3GLB2, OBP2B, GNRH2, FGF7, GUK1, SCARF2, EIF4G2, IGFBP2, GCLM, NADK, SORD, TIRAP, DPEP1, CBLN1, GRHPR, FETUB, GLTPD2, ENPP7, CBR3, ECH1, FABP4, SMTN, BTNL8, PTPRJ, ESD, FGF2, VWA1, GP6, TNFSF12, RPN1, BOLA3, FAIM, UBE2N, ENGASE, GREM2, FABP1, SNCA, GLRX2, BMP1, LILRB1, VWC2, PTGR3, CDNF, CRP, FKBP14, DYNLL2, PDIA3, LILRB2, CRIPTO, GXYLT1, UBLCP1, CLEC4G, LTA4H, ERBB3, GPX7, MMP1, EDAR, PRKCSH, IFNGR1, SEMA4A, OPRPN, PIP4K2A, LRP4, IGFBP6, COL2A1, CCL15, SLITRK5, GSR, CXCL10, PMM2, ADAM23, CRYZ, IL6R, EPB41, RAB3D, MXRA7, CARS1, DSC2, BTN3A3, EGFR, ACVRL1, MICA, TBCB, VPS26A, MYOM2, EFNB2, SMPDL3A, BOLA1, LRIG1, PSG5, EPHA10, UGT1A1, FCGR3A, HHIP, IL1RAP, PDCD6IP, OAF, EIF5A, LRP11, PRSS27, CAPN2, RGMB, NLGN1, LDLRAP1, TNFSF13B, CSF3, LGALS9, CNTN5, ACP1, GFRA2, PCNP, FH, TAGLN2, IL1RN, PAM, NCK2, PHPT1, B3GNT8, IGSF8, LTBP4, ITLN1, GREM1, CFB, ECI2, DDT, FKBP7, MBL2, IL2RB, ANGPTL4, ESM1, ADH7, FAHD1, ENPEP, SWAP70, ST3GAL6, WWP1, LRRC32, THSD1, GFRAL, CYRIB, PDGFRB, NUDCD3, ARSK, SERPINA12, LGALSL, PGD, NRCAM, PRDX6, BPHL, DLK1, ENPP5, SEMA3E, FASN, MDH2, AHSG, GPC1, EFNA3, ARHGAP25, C4BPA, KLKB1, ENG, DCLK1, MGAT4B, NOG, ADA2, PLAUR, LYPLAL1, DPY30, B4GALT6, HAPLN1, GZMA, IL23R, IL17B, NRP2, BCAM, PLAU, GUCA2B, NTF3, ARHGAP1, HYAL1, FAM3D, INHBC, PRSS1, CA6, OLFM2, TNXB, GSTO1, ITIH3, CKMT1A, SIRPB1, RAD23B, MRC1, TREM2, PREP, CPQ, EIF2B1, LGALS2, IFNAR1, PYGL, CCL5, TIMP4, KIFBP, LMAN2L, CTSB, CD68, HARS1, PRG3, CD300C, GLIPR1, BST1, TEK, CD46, BMP8B, VIT, IL17RD, C1QTNF3, MCEE, USP8, HDGF, SIGLEC7, CHST15, MTHFD1, GALP, TNFAIP3, C1R, PRPSAP1, RSPO3, GFRA1, APOC1, ACAA1, JUND, ISLR2, SFTPD, LSAMP, RRBP1, ACOT13, RAB5A, NUDT2, VIM, BRSK2, IL27RA, PROK2, PGLYRP1, NAGLU, BTC, LGR5, GALK1, SIRPA, DUSP28, SEMA5A, SMAD1, GSN, UBASH3B, SH3BGRL3, INHBA, C6, NFU1, BMP7, ENTPD6, RRM2B, SNTB1, CHMP2A, CHI3L2, FOLR3, ANPEP, GNLY, KYNU, HADH, STAMBP, SERPINE2, SEMA6A, FGFBP1, CRYBB1, GGH, TREML1, CCL28, AGER, PRKCB, ANG, SRC, ACAP2, NRG4, PGLYRP2, PPIC, CAPZA1, IDUA, PCSK1, MMP10, FGFBP3, EDIL3, S100A6, IGFBPL1, CCL16, HEXB, LDHA, CLEC11A, TXNL4B, COL18A1, LYVE1, GSTP1, THBS4, HGFAC, EPHB4, IGF1R, LGR4, LRRTM1, CHGA, ISOC1, ADIPOQ, INPP5B, FSTL3, CCL11, GALNT13, CNTN2, GUSB, HSPB1, THG1L, CPLX1, FCRL4, GDI2, PPID, SELP, UFC1, XPNPEP1, EDDM3A, GPC5, SERPINB8, CHMP2B, CD109, LANCL1, IRF2, DPEP2, LRRC15, MRC2, GABARAPL2, CEACAM8, INSL4, CCL22, HEXIM1, SIGLEC12, PSAPL1, F13B, PDGFA, HK2, ITPKA, LILRA4, METAP1, C5, SERPINA1, SERPINF2, VAV1, CAMK2D, NUDT1, POSTN, HEXIM2, KL, RPE, HNRNPAB, IFI16, LIPN, ADH1A, B4GALT2, NLGN2, APCS, C1QTNF9, PARK7, CROT, ANXA1, CD209, CD36, GCA, CCDC134, ADH1B, NAE1, FLII, IL5RA, DEF6, IL15RA, MOB1B, CRISP2, SEMA6B, STAT3, RNPEP, BIN1, RIGI, POFUT3, TXNDC12, YWHAH, NDNF, HSPA13, LGALS3BP, MAPK14, GSTA1, HSD17B14, ACE, SELENOW, PSAP, IL18R1, PCOLCE2, SNX1, DNAJB9, NQO1, WFIKKN1, FCRL3, NMT2, TGFBR3, LHB, CLPS, CST6, TGM4, SULT2A1, LBP, FCGR2A, TFPI2, CCN4, PNKP, COCH, AGT, PDGFRA, CRAT, IGLON5, CSF1R, APCDD1, PLA2R1, FAM107A, AHCYL1, NAAA, CD177, PSME1, EFNA5, PDAP1, EIF1AD, GMPR2, CTSA, ZFAND1, COL6A2, DNAJB1, PRPSAP2, CRISPLD2, MST1, RSPO2, SMPD1, DTD2, EIF4B, LIFR, MDK, MIA, FCN3, LGALS7, ARHGAP45, TLR1, ANXA7, TNR, ATP1B2, CRK, STX7, HP, RTN4R, TNFRSF10D, SMAP1, PTGFRN, C22orf15, CLIC1, CST7, ICAM5, FAM3B, NTNG1, MMP12, ANTXR1, CD244, TLL1, CLMP, PDE5A, CAPG, SERPINH1, COL3A1, UROD, S100A12, YWHAG, C1QTNF5, PGLS, CNTN4, MMP7, CA12, ATRN, ATOX1, DNAJB12, PSG4, KRT1, RNASE1, FLRT3, CILP2, CLEC12A, FRZB, CST4, RHOC, SIRPG, FREM2, CD58, ECHS1, HSP90B1, CCDC126, CRTAM, SORCS1, ADAMTSL1, THBS3, CTRB1, PXDN, HAPLN4, ALPP, LEFTY2, WFDC5, ARF4, CETN3, F2, PPIH, SERPINF1, CPXM1, ASL, TXNRD1, GRB2, MTHFSD, FGFR3, MATN4, CD200R1, CRADD, CD14, CREB3L4, HK3, MAN1C1, S100A4, GM2A, CA11, CMPK1, ACADVL, UNC5D, REXO2, ASAH2, UROS, COL6A3, CES1, MDGA1, CDH5, TIMD4, KPNA6, ST3GAL1, REG1B, SCIN, TPST1, PRCP, LRRC4C, FLRT2, QPCTL, RAC1, APOB, PLXNA1, MMP9, IGFBP7, ENTPD5, CLEC3B, AMIGO2, IGF2R, AIF1L, SERPINE1, TWSG1, XCL2, CHKB, ACYP2, PPT1, F5, CHAD, CTSS, ERO1A, TBCE, ITGA2, DLK2, UBE2F, PAPPA, AGRP, CCL7, CD274, AIF1, DSCAML1, PTGR1, UNC5B, TIE1, C1QC, PILRA, MMAB, LGMN, HLA-DQA2, TNFRSF17, PPBP, LGALS3, RELT, TNFSF15, IL11RA, CA1, VTI1B, SH3BP2, KDR, PLEKHA1, PLEK, TFRC, ARFGAP2, PLXNC1, ERAP1, RND3, CXCL16, ANXA2, PDCD1LG2, GC, FN1, B3GNT2, ADAMTS5, MAX, KLK7, PRSS3, SEMA4D, GCKR, PPFIA1, DTD1, TIGIT, SLITRK6, TINAGL1, PCSK7, PPME1, NOTCH1, S100A2, KLK13, MANSC1, ALDH3A1, PTN, PPCS, LRIG3, ITIH4, TPP1, DPP7, LEPR, PCOLCE, ERO1B, EPHA1, ERLEC1, NT5E, LY75, PLEKHA7, TMEM132A, EFHD1, CD59, YWHAZ, KLRC4, NSFL1C, CXCL9, SOD3, DEFB1, SCO2, PDCD6, ECM1, GNPTG, POGLUT1, LCT, CHRDL2, SEZ6L, GGA1, IGFBP1, NPDC1, GAS1, ADGRG1, HGF, CTSO, ICOSLG, C2, SCT, MSMP, FAP, SULT1A3, LPO, TBL2, TAGLN, PLOD2, SERPINA5, PKDCC, PLA2G7, CLIC5, ADM, GOLM1, SPINT2, CEL, CCDC80, EVL, CTRB2, PROC, CHST4, IDI2, PENK, DKK3, NCAM2, PDLIM1, IGLL1, FOLH1, KRT5, VPS4A, IL22RA2, PCBD1, EFEMP1, PSG3, TRIM3, GSTM3, DSC3, GALNT3, SAA2, ANGPTL3, CCDC50, NDST1, TNFSF8, RSPO4, CLSTN2, IRF3, PSG7, SUMO3, LCN1, HGD, C8G, FABP2, FBLN1, SIGLEC6, GAL3ST1, LMNB1, IHH, SPINK2, CCL25, AFM, HTATIP2, NPNT, IDH1, APOH, APOF, LRP10, RDX, AK1, AZGP1, TPSAB1, ALPG, ALDOB, TNFSF14, RECQL, TRIL, ARL3, EPO, FGL1, EPHB6, SERPINA9, BCAT2, CREG1, CRTAC1, SUGT1, CLINT1, LUM, ST6GALNAC6, IL9, SLPI, PDGFRL, TCL1A, ENO2, NID2, ADGRF5, FCRLB, PPIF, MMP13, CNTFR, CHST1, CLN5, UXS1, LRRTM2, ASRGL1, AFP, CPOX, MAPK13, SCUBE3, NIT2, ACP3, DBI, STIM1, PLXNB2, PRXL2A, CRLF1, CCL14, PRG2, PSMB1, SH3BGRL2, GP1BA, LCP1, CADM2, SRGN, TGFB3, AIDA, DAPK2, MMP16, SPINK1, FGFR1, ANGPT2, MMP8, VASN, TMEM132C, SECTM1, FSTL1, AK2, BLVRB, APLP2, CRIM1, APLP1, NCR3, PSMB4, COLEC10, FER, GLUL, NMB, CHST11, BPGM, CXCL6, NANS, TAPBP, AKR1B1, PPM1A, S100A16, TMEM132B, MGAT2, MAPRE2, A4GALT, PRSS57, SPINK7, EBI3, FGF6, COLGALT1, NOTUM, FCN1, NQO2, OGN, PTGDS, EPHA5, MSR1, JAG1, IMPA1, C7, TNFRSF21, SLITRK3, OXT, PTK7, RETN, TNC, TCEA2, ARSB, IL10RB, NPW, FIS1, GPX1, ENPP2, HIBCH, BDH2, POR, TAPBPL, PLG, PPP1R1A, CRHBP, NTN1, STC1, GP5, MAPK9, CDH17, PI3, ELANE, IBSP, LRPAP1, PAK4, OLA1, MASP1, GZMB, NAXE, APMAP, ATF6B, RAB1A, CR2, TGFBI, FKBP2, GNGT2, CA10, MICB, FCN2, IMPDH1, METTL24, RBP7, UNC45A, RBP1, PAFAH1B3, KIRREL2, CRABP2, CPZ, ADH6, RIDA, TNFRSF1B, CHIT1, FAM20A, REN, CFHR1, KLK11, EGFLAM, FCER2, HPCAL1, NBL1, KLK3, POMGNT2, MAN1A2, CCL19, ST3GAL5, MTAP, RNASE3, TYMP, NCAM1, TP53I3, ALDH6A1, PRSS8, QSOX2, CAT, HTRA1, BOC, ADAM15, MANEA, SPINK6, CACYBP, CTSV, OSMR, MTHFS, SFTPB, POGLUT3, NTRK2, SOSTDC1, NPL, CALCB, SEMA3C, GMFG, NEGR1, SHC1, CX3CL1, HDGFL3, F7, CELA2A, IL20RA, ADH4, EPHB2, NTF4, SDSL, NFASC, SCARF1, EIF4A2, FLT4, ARFIP1, DMKN, ASGR1, GMDS, ANXA4, CD93, GMPS, RNASE6, PDIA5, ROR1, SLIT2, PLA2G12B, GZMK, ART3, HTN3, ACY1, ANXA5, HS3ST3B1, ICAM1, PEAR1, TMED2, PFDN2, ITIH1, GDF7, APEX1, PMEL, H6PD, PNLIPRP2, GSTM4, BPNT1, DNAJB4, TOLLIP, WARS1, SPINK5, DDX19A, HSPG2, CNTN1, LILRA2, SBDS, CRKL, G3BP1, CCL8, CD300A, ADK, FABP9, CLEC1B, ADPRS, FJX1, SAA4, NT5C, PDHX, WIF1, RTP4, SELL, SEMA7A, TIMP3, CD5L, RAB21, CASP3, TNFRSF19, DOK2, PRSS22, ADH1C, CD55, FAM171B, IFNL3, PLAAT2, COLEC12, F10, DKK1, CMBL, CLSTN1, KCNAB2, SELE, MYOC, CDH2, PLD3, B3GAT3, CCT5, SAR1A, GNPNAT1, FAM151A, PPIL1, CA3, ENO1, F11, HBZ, PKP2, RBP5, EGF, LGALS4, ISG15, ANGPTL1, HSPB6, YWHAE, CNDP1, ABLIM3, DKK2, AP2A2, THBS2, SCG3, SLITRK1, PF4V1, DCXR, MATN2, CHST9, ITIH2, UBE2K, CNRIP1, HINT1, B4GALT7, DDX19B, SPP1, REG1A, MYBPC1, GPNMB, IL6ST, IL12RB2, AGFG1, ROBO1, GAA, KNG1, APOE, ITIH5, MTIF3, PSMD9, GBP1, ENO3, SPHK1, PLXNA4, SRL, SEMA3G, LAG3, APOL1, TRIP10, CNPY3, SVEP1, SAA1, PEX14, TPSB2, AKR1C3, WFDC1, IGSF3, SIGLEC15, SMOC1, NTRK3, SERPING1, NID1, VOPP1, NPTXR, DDAH1, CHL1, OMG, GLIPR2, DDC, PPP2R5A, IL16, LOXL3, RSPO1, MAPRE1, ALCAM, IFNLR1, DAPP1, SHH, ALAD, AKR7A2, SCUBE1, PEBP1, NUDT5, RTN4IP1, CXCL11, CRELD1, IL2RA, SERPINC1, APOBEC3G, DNAJB11, HS6ST1, CCL3L1, JAM2, LINGO3, PNLIPRP1, STX8, CST5, COMP, TNFRSF6B, NAGPA, DCN, SRA1, DARS1, DTYMK, ARHGDIB, DNER, ACTN1, DKKL1, PSME2, COL10A1, DECR2, CD4, CD200, PSG9, RBP4, NAGK, EPHA4, SERPINA3, GLO1, TFF1, CCL18, CFI, TPT1, B4GALT1, PLA2G2A, PDLIM4, CALB2, SIAE

Column: 12920_2024_1826_MOESM2_ESM.xlsx-Table_S7-Unnamed_15; 12920_2024_1826_MOESM2_ESM.xlsx-Table_S8-Unnamed_15; 12920_2024_1826_MOESM2_ESM.xlsx-Table_S9-Unnamed_15; 12920_2024_1826_MOESM2_ESM.xlsx-Table_S12-Unnamed_15; 12920_2024_1826_MOESM2_ESM.xlsx-Table_S13-Unnamed_15
Genes (1699): PLEKHA7, CD200, NUDT2, LGR4, HS3ST3A1, RNASE3, RIDA, NDST1, PRSS27, NANS, COLEC12, PLAT, SMAD1, PIGR, MANSC1, CCL8, ALPG, IL27RA, AGRN, CST1, TNFSF12, RND3, ECHS1, FERMT3, EFEMP1, CTRB2, ENPP2, SH3GLB2, EPHA5, PDCD5, QPCTL, ADH1C, STMN1, DNAJC10, SEZ6L, MRC1, B3GAT3, B3GNT8, SEPHS1, HGF, ADH1B, HK2, PRKCA, BTNL9, ANGPTL1, SEMA7A, KIR2DL4, DNAJB4, ADAMTS13, KLK13, TMEM132A, LGALS2, SFTPD, LANCL1, SERPINA1, MST1, SWAP70, PARK7, LILRB1, PTGR1, PRSS57, CLIC4, EVL, ASGR1, SPINK2, NUDT5, SNX1, NRP1, DUSP16, REN, HS6ST1, NCAM1, CBL, CHMP2B, SERPINA5, MTHFSD, GZMA, GP1BA, WFIKKN1, REXO2, FAS, MMP13, IVD, TNFRSF11B, HOMER2, PNLIPRP2, KLRC4, IRF3, NPL, GALNT3, LHB, PDHX, HSP90B1, B4GALT6, LUM, GAL3ST1, CSRP1, TXNDC5, GBP1, LINGO1, FUT8, IL1R1, CA13, ROBO1, SCG3, DTD1, PRSS8, SERPINB1, CLSTN2, GSK3A, UST, KIAA1549L, ATOX1, GSTM3, COL10A1, NAPG, ACAN, PTGR3, ENPP7, COL6A1, IL18BP, LAP3, ALKBH3, GPNMB, FCMR, NBL1, NID1, MAP2K1, PSMB4, TREM1, ENPEP, SBDS, PNP, RNASE2, IMPDH1, RRBP1, LILRB3, UGT1A1, HMBS, BOLA3, DSCAML1, TMEM132C, ALDOB, CHST11, NTN1, GSTT2B, MTRF1L, C1QL1, GNGT2, HAGH, ALAD, GCA, ITPA, CHKB, CPB1, PRSS3, SMPDL3A, TCEA2, SERPING1, SAA1, EPB41, ITIH3, BPIFA2, C1S, REG1B, FGFBP1, ST3GAL1, CTRB1, IFNL3, GALNT1, SULT2A1, IGF2R, SLITRK1, IGFBP2, AGER, ASF1A, PSG4, EFNA3, F2, SCO2, PDCD1LG2, SORD, SPARC, MSR1, UXS1, NUDCD3, SIGLEC15, PAFAH1B3, GLO1, UGT1A6, AKR1C3, PREP, COL18A1, TAC1, MMP8, GNPNAT1, FCRL6, MFAP2, CNTFR, PROS1, HSPH1, REG3G, NAXE, BMP7, PDLIM4, S100A6, HBEGF, INSR, ZFAND1, CRIPTO, HINT1, TPSB2, BCAN, COL28A1, STC1, TREM2, IDI1, CTSB, MAN1A2, TNFRSF10D, PFDN2, CRK, EFNB2, RAB5A, AMIGO2, FSTL1, ACP5, PYGL, NMRAL1, POR, NCF1, PGD, APOA4, AFP, CTSZ, MMP9, TRIP10, SIGLEC7, S100A16, AFM, MAPK12, CSK, SCT, OPRPN, GPC5, CHI3L1, LGALS3, DDOST, ANTXR1, PLCG2, FOLH1, CNTN4, VEGFA, LRPAP1, FGL1, INSL4, PDGFD, HSPA1A, CLSTN1, ADAM15, HIBCH, ROR2, PPME1, LMAN2, ASIP, LGALSL, FUT5, FLT4, NFU1, GGA1, ITIH1, KRT1, FABP4, CD200R1, KLRB1, TIRAP, COL6A2, LSAMP, PRKCSH, CHGB, NIT2, MAPRE2, STX7, KIRREL2, TGFB3, UBE2I, USP15, ESM1, UNC45A, BCAT2, MATN4, DARS1, SLITRK5, NLGN1, BTD, NPTX2, INPP5B, CHL1, ANGPT2, PRPSAP2, EGF, NPDC1, FAM177A1, REG3A, EPO, DOK2, NT5E, GDF7, ENTPD1, APOF, BDH2, ST6GALNAC6, RSPO2, NPW, KLB, TUFT1, NUDT12, ADH1A, SARS2, GLUL, DDC, PGM1, SHH, IL12RB1, MFAP4, HSPG2, MATN2, ENTPD5, LRTM1, HTN3, DPY30, TLR3, PLXNA1, PDAP1, CTSC, VEGFC, LOXL2, AGRP, C1QTNF5, CBLN4, NID2, TFPI2, KLK11, EQTN, IL1RN, EIF4G2, LRRTM2, RTP4, SIRPG, CYB5A, SOD3, C4BPA, TPT1, CCL22, EDDM3A, ARHGDIB, SAR1A, PRDX3, PPIA, TSTD1, SRGN, TIGIT, TNFRSF21, RGMB, NAAA, PDGFRL, KLK14, FBLN5, CRHBP, PSTPIP1, KLK7, GREM1, S100A9, SERPINH1, AGT, CTSA, MICB, IDUA, ANGPT1, RELT, THG1L, RRM1, CD209, APOE, MSMP, LIFR, KLC1, HRG, C9, SRI, AP1G2, PRKCB, UFC1, CRISPLD2, GSTZ1, CLEC3B, TPP1, PTGFRN, SERPINA3, FRZB, NTRK3, GLCE, CERT1, EIF1AD, YWHAE, FSTL4, CRELD1, PIN1, TFF1, SHC1, CADM2, FGG, KRT5, FBP1, JUND, STAT3, ERBB3, FMOD, CCL11, COCH, RCAN1, TLL1, CTSF, ADGRE2, PRDX6, NT5M, IGFBP6, PLA2R1, SLAMF6, NOTUM, CACYBP, PDIA5, GSR, CLIC5, BPGM, MYOM2, SMPD1, CPNE1, PDCD6, GBP2, RTN4IP1, NADK, RARRES1, ANGPTL3, CCDC126, FLII, SAA2, MDH2, NMT2, CXCL12, ENO2, MRC2, FCRLB, OAS1, SFRP4, IHH, GSTA1, JAM3, S100A4, TXNDC15, LGALS3BP, JAG1, SYK, AKR1C4, PPP1R1A, FAIM, DLL1, SERPINA9, NTF3, IL36R, COL3A1, ADA2, FETUB, TBL2, TNFSF15, FLRT3, IL17RA, THBS3, GGH, SEMA3E, DLD, DDT, VTA1, SIGLEC14, PDGFRA, ADGRF5, GCKR, ART3, LGR5, BCAM, IL16, EPHA4, ACP1, GALNT13, ECM1, FAM3B, MAP1LC3B, LILRA5, FAHD1, IGDCC4, SNX8, MLN, HSPB1, CEL, EBI3, PCOLCE, HDGF, ENO1, CES1, GSTM1, ASPN, HS3ST3B1, NPPB, S100A2, RSPO3, SLIT2, GZMM, ITIH2, APOM, MATN3, IL6R, PAK4, MMAB, ERO1A, A4GALT, IL22RA2, CXCL1, TMEM132B, OXT, LAG3, PLA2G7, ROR1, ANXA2, TAFA5, GRAMD1C, KYNU, OBP2B, AARS1, DNAJC17, ALDH6A1, GPX1, ARFGAP2, SFTPB, RNASE6, MDH1, AHCYL1, PRXL2A, CBR3, CPLX2, SMTN, ANXA11, LIPN, C8G, TNFSF13B, MXRA8, GMPS, SCARF2, GLRX2, IL17B, RECQL, PDCD6IP, SPARCL1, WFDC1, SEMA4F, PLXND1, IL11RA, MANEA, GLTPD2, AHSG, PGLYRP2, STIM1, LECT2, GFRAL, IL1RAP, IL2RA, REG4, DPT, SERPINA12, IL18R1, CSF2RB, AMPD2, RAB6B, DSCAM, BOLA1, PLEK, CXCL6, LGMN, PCSK7, GALNT16, MTAP, RGS10, SPOCK2, COLEC10, GNPTG, CPLX1, NLGN2, CPQ, IL6ST, CNPY3, ASAH2, TALDO1, OVCA2, STX8, KLKB1, SERPINB13, TMEM106B, APMAP, EGFLAM, GOLM1, CCDC134, NNMT, PNLIPRP1, DNAJB9, FAM20B, RHOC, CNN1, ENPP5, EDIL3, PF4, TNFSF14, TREML1, TNFAIP3, F11, METTL24, TINAGL1, PLXNB2, NDNF, ASRGL1, TAX1BP3, PLAU, TIMP3, CD5L, PRSS22, AKR7A2, FOLR3, GAS6, PMM2, DBI, DSC3, BOC, MMP12, PPIC, CD109, INHBB, TF, SERPINF2, EPHB4, PDIA3, RAC1, CCL16, A1BG, CAPG, MANSC4, LRRC32, ARL3, NOG, TCL1A, DEFB1, VTI1B, PPT1, B4GALT2, ALDH3A1, MIA, PLD3, C5, ENG, SNCA, APEX1, CNRIP1, LRRC4C, ACADVL, GABARAPL2, LILRA6, LRRTM1, CYB5R2, WFDC2, MYBPC1, PPP2R5A, BPNT2, SCARF1, SMAD2, S100A7, NSFL1C, ELANE, SPINT1, SEMA5A, SERPINA11, TESC, GSTM4, LYPLAL1, FSTL3, ADH4, CXCL9, CPOX, ACP3, DNAJC30, ENTPD6, SPINT2, ST8SIA6, PROK2, C2, SEMA6A, RPIA, RSPO1, UNC5B, PSAPL1, KL, CILP2, BLVRA, C7, GRHPR, IL23R, RGMA, BMP1, LYN, RNASE1, IL1R2, TCEA1, CD48, TLR1, ARHGAP45, PATE4, SELL, DNER, GNRH2, IL17RD, RANBP1, MAPKAPK2, MMP10, POGLUT3, CSF1R, STAMBP, CNP, CA1, RRM2B, PTPRJ, PSG9, ARHGEF25, NRG4, TMPO, CPN2, SEMA4D, ANGPTL4, MINPP1, THBS1, RET, ACTN1, CD244, WFIKKN2, IRAG1, DNAJB11, TMEFF1, DECR1, ADH6, LRRC15, ADSS1, TNFRSF8, FAM151A, CDH17, SHANK3, PCOLCE2, CCL28, BMPER, CALCOCO2, MBL2, CST6, KLK3, NEO1, TEC, CADM1, ALCAM, TNFAIP6, C1QTNF3, CTSH, NEK7, PRSS2, VNN2, SOSTDC1, GPX7, WARS1, SMOC1, BMP8B, PRCP, DMKN, ANTXR2, DECR2, IGFBP7, IGF1R, CD68, MAP1LC3A, HEXIM2, METAP1, PLOD3, CD59, PAM, GC, FABP1, AMY1A, KLK15, NPTX1, PF4V1, EPHA2, PKP2, PPM1A, TFPI, CRTAC1, B4GALT1, DNAJB12, SORCS1, CPM, ADAMTSL2, ACVRL1, ANG, GGA3, F7, LCP1, MGAT4B, COL6A3, ITIH5, DNAJB1, NT5C3B, CCL7, MASP1, WIF1, IFI16, SPP1, COMP, C22orf15, FGFR3, CFI, FH, FBLN1, GPD1, EPHA10, SERPINB5, GRB2, RAB3D, CNTN5, CMBL, FGF2, NCR3, PPID, IL12B, GP6, SCIN, KDR, TEK, TK1, ISG15, CHGA, PGLYRP1, IMPA1, NT5C2, TREML2, H6PD, PDLIM1, CFB, PTPRS, ANXA5, PEBP1, SELP, SLAMF7, CXCL16, GLRX, FGL2, C1QTNF9, CXCL10, CRABP2, SPINK1, PEX14, FCRL1, NTNG1, COL2A1, MDGA2, MAN1C1, AIDA, CNDP1, PLXNA4, BPI, PTN, SPON2, MAX, AKR1B1, ARRB1, DTYMK, TIE1, EFNA4, OLFM1, HEXIM1, CHST4, G3BP2, CLEC12A, GNLY, LDHA, QDPR, CA12, CCL18, B3GNT2, CTSE, LRP10, MSMB, CAT, ABHD10, ADAM23, PCYOX1, CLEC1B, PDGFA, IDI2, ARSK, HHIP, NTRK2, RPN1, CCL23, ANXA7, SLITRK3, BPIFB1, NMB, ENO3, DCLK1, CLIC1, MGP, EFNA5, PSME1, C1QL4, CNTN1, HS6ST3, PLAUR, SELPLG, HAPLN4, IFNAR1, SPINK7, PAPPA, GKN2, FAH, HAVCR2, FCN3, C1QC, ISOC1, RAB21, SECTM1, TPI1, APOH, EIF5A, DNAJA4, RNPEP, F10, GAS1, CFD, MTHFS, CLMP, CCT5, FASN, GREM2, CCM2, CCL15, FGFBP3, NCAM2, MPG, GUSB, VWA2, APOB, RBP1, EIF4A2, CHMP2A, LAMC2, SLITRK6, VWC2, GFRA1, TYRO3, LINGO3, MMP19, INSL5, TPSAB1, VWA1, APLP2, LILRB5, WWP1, MANBA, ERAP1, RNASE4, DYNLL2, TXNDC12, PDXK, TNFAIP8, FUT3, SUMO3, IL10RB, ADH7, KIFBP, CFHR2, PFKM, APOL1, TSG101, MGAT2, ABLIM3, ADIPOQ, SLAMF1, PSG1, ACYP2, SCARA5, SIGLEC6, IL18RAP, AGFG1, ACAA1, ULBP3, PMEL, ARSB, DLL4, LRP8, SEMA3C, DLK1, TPST1, HGD, PCNP, PPA1, AMY2B, CR1, OMG, CELA2A, LGALS4, LILRA2, UGDH, PKDCC, IGFLR1, ITGA5, MAPK3, NUDT1, BRD2, ANXA1, CD93, MTIF3, ADAMTS5, CCL3, DKK1, PIANP, GLIPR1, PSG5, DPP4, CCL19, CBLN1, MDK, HGFAC, FCN2, SEMA4A, CLPS, RSPO4, ITLN1, BMP10, SUGT1, CKMT1A, UBLCP1, MFGE8, STX2, CYB5D2, HADH, PLCG1, RBM17, CHST1, GLIPR2, SIRPB1, BST1, SEMA6B, DSC2, AIF1, NFASC, SMOC2, NCAN, KREMEN1, SHMT1, KCNAB2, IBSP, CDH2, CX3CL1, LDLRAP1, IGSF3, APOC3, GMPR, ACY1, C1RL, THBS2, AIF1L, CLINT1, BRSK2, AOC1, FER, CD177, TIMP4, IL15RA, TNFRSF19, ADAM22, PNKP, PSME2, RTN4R, PPCS, TRABD2A, SPINT3, ECH1, TGM4, EFHD1, CFHR5, SRA1, CD300C, ADH5, DDX6, FCGR3A, PTPRU, CST2, SNUPN, C3, AK2, PGP, NAGK, FAM234B, HEXB, ERN1, PRPSAP1, HPCAL1, PI3, CHRDL2, HAPLN1, NEGR1, TAPBP, GAA, PSMD9, MCEE, YWHAZ, SPATA20, CDCP1, CPB2, C6, IFNLR1, HDAC2, FKBP14, MOB1B, CEACAM8, THBS4, GLRX3, POFUT1, NCR1, FGF6, NTF4, F5, CROT, FKBP7, COL11A2, MDGA1, GZMK, GUCA2B, DDX19B, KLK8, SELE, LCT, FAP, APOC1, PPIL1, MMP7, PTK7, GRN, GALP, PPFIA1, GFRA2, CMPK1, PGLS, DLK2, THSD1, SH3BGRL3, TMED2, PTGDS, SERPIND1, SPON1, CACNA2D3, USP8, ATRN, PSG3, ST3GAL6, LOXL3, OLFM2, ST3GAL5, TNFRSF1A, FOLR2, SAT2, VCAM1, POMGNT2, MMP2, ECI2, IGLL1, LEFTY2, TARS1, FCN1, LGALS9, GSTP1, RAB1A, CA6, QSOX2, CHST15, DAPP1, RIPK2, EMILIN3, CD14, P4HB, GNMT, TBCB, BCHE, IGSF8, CYRIB, BDNF, SPOCK3, MAPK9, DAPK2, PLAAT2, TIMP2, HDHD2, CHIT1, VOPP1, LAYN, ICAM5, NME4, TCN1, GP5, TAGLN2, MANF, TBCE, CRAT, FHIT, IL12RB2, TFF2, CCL25, CFHR4, YWHAB, TNFRSF17, DCN, TRIL, DSG2, AKR1D1, ADSL, CP, KPNA6, ACADM, UBE2F, B4GALT7, SPINK6, COLGALT1, HTRA1, TOLLIP, NT5C, APRT, ICAM4, CRIM1, CLEC11A, CFH, MYOC, PDE5A, ESAM, PDGFRB, LYPD3, BPNT1, IGFALS, LTA4H, RARRES2, GMPR2, SERPINE2, LGALS7, LRP4, NOTCH1, FCGR3B, IRF2, TXNL4B, LMNB1, COL15A1, CTSV, OLFML3, NELL1, APOA5, CAB39, CD46, ACP6, CCN4, HSPA13, HTATIP2, PRSS1, CETN3, ISLR2, DUSP28, MTHFD1, SLPI, TXNRD1, FREM2, RETN, GSN, GCLM, HEBP1, GZMB, FAM20A, IL9, QPCT, DKKL1, CD4, NAP1L4, ATXN3, UBASH3B, NT5C3A, SERPINF1, XRCC4, CRYBB1, EIF4B, CRKL, PLXNC1, LY9, NRP2, CST3, ITGA2, ABO, XXYLT1, SDSL, GHR, MUC16, SELENOM, SIGLEC5, CRTAM, BLVRB, TNFSF8, CCL17, TNFRSF1B, SCGB3A1, FIS1, LYVE1, C11orf68, ICOSLG, ATF6B, MMP16, HSPB6, CCL5, DTD2, LEPR, SCUBE1, C1R, GCDH, CHST12, GMFG, LCN1, SPINK5, EPHB1, VPS4A, PPBP, PAFAH1B2, PCSK2, REG1A, OMD, CCL3L1, GDI2, RMDN1, DEF6, LILRB2, S100A12, LANCL2, CST7, DPEP1, EPHA1, CCDC80, DKK3, HLA-DQA2, COL9A1, FCRL3, PCBD1, PLEKHA1, UROD, IL33R, KLK10, CA11, NTN4, MAPK13, ACBD6, SNTB1, TNC, RNASET2, ERAP2, ITIH4, TNR, AKT1, EIF2B1, OSMR, OLA1, TMEM132D, CBR1, CALCB, IGLON5, SHMT2, ICAM1, STARD5, SH3BP2, CRADD, TGFBR3, G3BP1, XCL2, NAPA, NCK2, NAGLU, EGFR, NPTXR, NUDT9, CAPN2, ANXA4, ENGASE, FABP2, MAN2B2, SRC, CTSO, MXRA7, CD36, NQO2, ERO1B, RBP5, SERPINC1, ESD, PCSK1, AS3MT, NPNT, PHPT1, VIT, ACAT2, CALB2, RAD23B, ST13, ECI1, CD8A, PSG7, ACAP2, APLP1, SERPINA4, CHST9, CCN5, ATP1B2, TMEM190, MAPRE1, ART4, DPP7, RIGI, GDF15, CD300A, FABP9, TCN2, VPS26A, CRYZ, CASP3, SIGLEC12, CCDC50, HNRNPAB, CD33, PLTP, ERLEC1, PIP, FGFR1, SULT1A3, HK3, LPO, SCUBE3, WFDC5, CDH5, PGLYRP3, BTN2A1, FGF7, FN1, CAPN3, PLOD2, CD274, CCL14, RBP4, UROS, ALDOC, VSIR, SMAP1, XPNPEP1, S100A14, CTSS, DPEP2, MESD, CHI3L2, SPHK1, EPHB2, POGLUT1, PRG3, AZGP1, LRIG1, IFNGR1, GPC1, AMY2A, MICA, MMP1, DEFB104A, MCL1, RPE, ASPH, HBZ, PCDH9, APCS, ARHGAP1, FCGR2B, HARS1, OAF, IL5RA, IDH1, GPT, CREB3L4, CAMK2D, NTM, UBE2N, TNXB, PPIE, APCDD1, CXCL11, FJX1, GUK1, CRISP2, SIRPA, HP, PXDN, ACAT1, FKBP2, DUT, LILRA4, EPHB6, CST4, STAT6, LMAN2L, IL2RB, RFK, UNC5C, CSF3, NUCB1, CNTNAP2, ADGRG1, PGAM2, CCNH, PLA2G2A, ALPP, COLEC11, BTNL8, ARF4, SIAE, DVL2, FLRT2, EDAR, CREG1, TRIM3, MPO, NETO1, PILRA, ANPEP, PSMB1, ACOT13, FKBP4, NME2, SHBG, FCGR2A, CD72, PRG2, PTPN7, CA10, NOTCH3, SFRP1, PPIF, PSAT1, HYAL1, LTBP4, CCL21, NRCAM, SERPINE1, GSTO1, SEMA3G, NAGPA, CDHR5, ADK, SERPINA10, DDX19A, NQO1, FAM3D, DDAH1, CPZ, TGFBI, HSD17B14, CEMIP2, CST5, ACE, VAV1, SH3BGRL2, YWHAG, STAT1, ANGPT4, KNG1, POFUT3, SELENOW, NECTIN2, NMI, AK1, VAT1, POSTN, CRLF1, TYMP, AKR7A3, LBP, CNTN2, APOBEC3G, SERPINB8, SIGLEC9, CAPZA1, CPXM1, SAA4, CLEC4G, VTN, IGFBP3, ARFIP1, PKM, ZYX, HPGDS, AKR1A1, FCRL4, PROC, MGAT4C, GSS, BIN1, GMDS, BTN3A3, FAM107A, MIF, AMBP, CHAD, PRTN3, OGN, UNC5D, PCK1, PRDX1, SVEP1, LIN7B, GPC6, KIR2DL3, PCDH10, TNFRSF6B, CDON, LY75, APOL3, RBP7, RDX, MFNG, BPHL, MX1, UBE2K, ADAMTSL1, SPINK4, INHBC, PLG, MYORG, TP53I3, LRP11, GM2A, FCER2, CRP, LRIG3, FKBP1B, GALK1, CD55, ITPKA, CDNF, MAPK14, PEAR1, CD58, IGFBP1, INHBA, TIMD4, HAVCR1, FAM171B, VASN, BTC, PCSK9, DKK2, CR2, CLN5, CFHR1, LY86, FYN, ADM, IL20RA, CA3, TPST2, IGFBPL1, CXCL2, F13B, YWHAH, PENK, CPA4, B3GLCT, TAPBPL, UCMA, NAE1, PIP4K2A, ARHGAP25, ADPRS, TAGLN, GXYLT1, DARS2
